Source: Rummagene, which extracts columns of genes from supplementary tables. Genes are given as human symbols even where the study used another organism, and not in the table's order.

Genes (41): MEX3B ADGRG1 NDST2 MAGT1 KCNMB2 CA2 ZBTB3 ADCY7 APIP OXCT1 RAB4A UBE3C WDR13 KIAA1191 TPRKB VPS11 DPM1 SMOX ABCA1 COMMD8 KCNK5 EPB42 CA1 UCP2 HSD17B7 TCEAL8 PRKACB ADORA1 NUP54 GPAM FKBP8 EVI5 NCBP2 HMGCL TAL1 SSH3 PDSS1 DCAF10 PRDX3 MRS2 RBM3
Column: v1.xml-Table_III-Gene_Symbol

Paper: PMC3771389
